Source: Rummagene, which extracts columns of genes from supplementary tables. Genes are given as human symbols even where the study used another organism, and not in the table's order.

Genes (5): QPCT, RELN, SOD1, STATH, TFF2
Column: fpls-08-01000.nxml--Unnamed_0
Caption: As shown in Table **2**  Correlation coefficient between different indexes under 200 mM NaClSTRSPADECRLSHSPSODSDWRDW

Paper: PMC5470526
